Paper: PMC6889075
Source: Rummagene, which extracts columns of genes from supplementary tables. Genes are given as human symbols even where the study used another organism, and not in the table's order.

Column: main.nxml--Gene_Symbol
Caption: panel of eleven AS events was finally selected as prognostic AS markers (Figure 1C; **Table 1**)  Eleven AS Markers Included in the Prognostic Model of ECRAE1POM121NUP153LSM7CCDC12RBM39CSTF1PRPF18
Genes (11): FAM76A FKBP11 HSPA8 PDLIM7 PFDN5 RBM42 RPL36A SEC13 SLMAP TIMP1 TMEM138

Column: main.nxml--Candidate_Splicing_Factor
Caption: panel of eleven AS events was finally selected as prognostic AS markers (Figure 1C; **Table 1**)  Eleven AS Markers Included in the Prognostic Model of ECRAE1POM121NUP153LSM7CCDC12RBM39CSTF1PRPF18
Genes (8): CCDC12 CSTF1 LSM7 NUP153 POM121 PRPF18 RAE1 RBM39
